Source: Rummagene, which extracts columns of genes from supplementary tables. Genes are given as human symbols even where the study used another organism, and not in the table's order.

Genes (211): BEX5, SEMA6A, PDZK1, ALDH3A2, HABP2, CELA3A, REG3G, SV2B, FGFR3, BAAT, CEL, VNN2, GP2, CHST4, TMED6, SFRP5, AKAP7, VAV3, APCS, SLC16A7, PDCD4, FBXO21, CFAP221, SLC43A1, ADORA1, ANPEP, ONECUT1, HUNK, TMEM52, ELOVL2, HOMER2, ARHGEF40, GATM, SLC38A3, CRP, MNX1, NPHS1, RGN, CFI, AQP1, SPP1, CA4, GSTA2, LEFTY1, KLK1, UGT2B15, DDO, BRSK2, DSCAML1, FXYD2, MBOAT4, MT1F, VEPH1, KCNJ15, FGG, PNLIPRP1, PLIN5, SERAC1, SEC14L6, SMARCD3, ITIH5, GLIS3, KIRREL2, VTCN1, C4BPA, ITIH2, PDGFD, CTRB2, REG1B, PKHD1, STOX2, CELA3B, PDIA2, CTNND2, NME5, TLCD4, SLC34A2, REG1A, PLD1, SIRT4, ATP13A4, RASL10B, CELA2B, CXCL6, MT1H, FAM149A, HS6ST1, GNMT, KCNJ16, LRRC36, PLA2G1B, CFTR, AMY2B, MT1G, ACSM3, TTLL7, FGL1, SLC5A9, SPINK1, PAIP2B, SCN9A, SERPINA1, SLC38A11, TRPV6, TFPI2, PRSS1, MUC6, LYPD1, GRB10, FREM2, CTRB1, APOBEC2, MAT1A, PIK3AP1, P2RX1, KLKB1, CLPS, SERPINA3, C2CD4B, LRG1, EMID1, ENTREP2, CYS1, C4A, BHLHA15, FRAS1, JADE1, C4B, SOX6, HHEX, HOGA1, SLC17A4, SERPINI2, ADCY5, GPR37, AMBP, LGALS2, CYP2C8, TTYH1, SERPINA5, FGA, NR1H4, ERP27, CLDN10, NEURL3, CYP39A1, SCTR, VTN, AQP8, REG3A, ALKAL2, PROX1, SERPING1, LRRN4, CYB5A, ANXA9, XBP1, PM20D1, ALB, CPB1, CES1, PNLIP, B3GALT2, SLC4A4, EGF, SERPINA4, MPV17L, PRSS2, WNK2, CYP4V2, PWWP3B, PRSS3, ACADL, FLRT2, FAIM, PKNOX2, INHA, SLC2A2, GRB14, MUC15, CTTNBP2, SORBS2, IGFALS, CELA2A, C6, MEIS1, KLF15, SLC30A2, NCMAP, AMY2A, LYPD6, CPA2, TPST2, SYCN, NR5A2, HPN, EPCIP, DAPL1, GAMT, ARHGDIG, ASRGL1, CPA1, GC, KCNJ5, SERPINA6, CNDP2, F11, CTRC, PAH, DPEP1, DCDC2
Column: 12672_2025_Article_2244.nxml-Table_1-Genes

Paper: PMC11979042
